Paper: PMC9171421
Gene lists read by software from the paper's tables and supplementary files (Rummagene). Names were converted to human gene symbols, whatever the organism studied; row order is not kept.

Column: EMBR-23-e54321-s012.xlsx-Dataset_EV3-Original_gene
Caption: 217 transcripts showed putative domain structures in the pORF, whereas 310 did not (Dataset **EV3**)  Dataset EV3  Click here for additional data file
Genes (242): ABHD11, ACBD3, ACSF2, ACTG1, ADA, ADAM15, AFG2B, AGER, AIFM3, ANGPTL4, ANKMY1, ANP32A, ANXA2, APLNR, ARL6IP4, ASB16, ASPSCR1, ATP1A1, ATP6V1B1, ATXN2, BAX, BBS9, BMS1, BNC2, BRSK2, BSCL2, C6orf52, CA5B, CACNG6, CCDC138, CCDC187, CCDC196, CCDC24, CD96, CEP170, CFAP418, CFTR, CHODL, CHRNA3, CIB1, CLPSL2, COL6A5, COPB2, COX11, CSE1L, CSPG4, CTXND2, CXXC5, CYCS, DARS1, DCAF1, DDX49, DEXI, DHPS, DHX29, DIO3, DNM1, DNM3, DRC11, DUX4, EFCAB5, EFL1, EGFL8, EVA1B, EZR, FAM186B, FAM90A7, FBXL13, FBXO3, FCRL3, FDXR, FKBP6, FOXP4, FRMD8, FRMPD3, FUBP1, GALNT2, GATA3, GCC2, GCNT4, GPC5, GPR50, GUSB, HAO2, HCFC1, HDAC6, HHATL, HLTF, HLX, HOMER3, HOXB6, IBA57, IDH1, IDH3B, IDUA, IFITM3, IGDCC3, IL4I1, INTS10, INTS4, ITGA9, ITGB3BP, JPH3, KCND3, KCNK4, KCTD21, KHDRBS1, KRTAP10-2, KTN1, LARP7, LIPT1, LONP1, LRR1, LRRC75A, LSP1, LY6E, MAFA, MAPK11, MCRIP2, MDK, MED24, MEF2C, MFF, MIB2, MICAL2, MLIP, MTHFD1L, NANOS3, NAV2, NBAS, NBEA, NCOR1, NDUFAF1, NDUFV2, NEGR1, NEURL1, NLRP2, NPAP1, NR2F2, NRG3, NSMCE2, NUMA1, NUP210, OCIAD2, OR52E1, OVOL1, PABPC5, PAXX, PCBP2, PDE4DIP, PET100, PGC, PIGG, PIK3CD, PKD1L2, PLA2G4C, PLEKHH3, POFUT2, POLD1, POM121, POMT1, POTEG, PPIA, PPP1R21, PPP2R5B, PRMT1, PRSS3, PSPC1, PTDSS2, QRICH2, RAET1G, RAI2, RARS2, RIPPLY2, RNASE2, RPL13A, RPL21, RPL23A, RUFY2, RUNX2, SAXO2, SELENOV, SEPTIN4, SFPQ, SFXN4, SHARPIN, SIMC1, SLC12A9, SLC25A41, SLC44A3, SLC5A2, SLCO3A1, SNRPA1, SNX14, SON, SPATA6L, STK31, STPG2, STT3A, SUGP2, SVIL, SYCP1, SYNPR, TAC3, TAF1, TAF6, TAPBPL, TBATA, TBC1D2, TEKT4, TERT, TEX264, TLE6, TM4SF1, TMEM143, TMEM202, TMEM212, TMEM67, TNKS2, TRIM31, TRIM46, TRIP4, TRO, TSEN2, TTLL13, TWIST1, TXNDC12, TYRO3, USP17L2, VPS13A, WDR86, XAGE1A, XAGE1B, ZAN, ZDHHC19, ZEB2, ZFPM2, ZNF436, ZNF503, ZNF722, ZNF837, ZSWIM3

Column: EMBR-23-e54321-s004.xlsx-Dataset_EV4-Term
Caption: derived from genes related to transcriptional regulation, multicellular organismal processes, and developmental processes (Dataset **EV4**)  Dataset EV4  Click here for additional data file
Genes (53): AHR, ARNT, ATF6, BACH1, BACH2, CCDC6, CDC5L, CREB1, EGR3, EGR4, ELK1, EN1, FOXA2, FOXC1, FOXF2, FOXI1, FOXO1, FOXO4, GATA3, HLF, HMX1, HOXA3, HSF1, IKZF1, IRF1, IRF7, LHX3, MAX, MEF2A, MEIS1, MSX1, MYB, MYCN, MZF1, NFE2, NFE2L1, PATZ1, PLXNA2, POU3F2, REPIN1, RFX1, SOX9, SP1, SPZ1, SREBF1, SRY, STAT1, STAT3, STAT5A, TLX2, VSX2, XBP1, ZIC2
